Paper: PMC8268862
Gene lists read by software from the paper's tables and supplementary files (Rummagene). Names were converted to human gene symbols, whatever the organism studied; row order is not kept.

Column: cancers-13-03358.nxml--Symbol
Caption: miR-23a-3p with its eight predicted gene targets identified in the ‘platinum drug resistance’ pathway (**Table 7**)  Predicted miR-23a-3p targets involved in platinum drug resistance pathway. Reported are TargetScan, microT-CDS scores and Pearson correlations between matched mRNAs and miRNA microarray expression profiles in the Brescia cohort (73 samples: 39 Pt-r, 34 Pt-s) and OVA-BS4 cell line (6 biological replicates: 3 spheroids vs. 3 parental)Context ScoreAPAF1BCL2FASPDPK1PIK3CBPIK3R3XIAPMAP3K5
Genes (7): PDPK1 XIAP MAP3K5 FAS BCL2 PIK3R3 PIK3CB
